Paper: PMC11544133
Gene lists read by software from the paper's tables and supplementary files (Rummagene). Names were converted to human gene symbols, whatever the organism studied; row order is not kept.

Column: 41598_2024_Article_77420.nxml-Table_1-Gene
Genes (19): ANTXR2, NUP85, PRDM16, DYNLT5, GIGYF1, TMCO1, CYFIP2, CEP128, COA4, TRMT1, ALX1, CCDC170, FAM174C, SLC12A9, DRAXIN, ATAD3A, SMAD1, CLSTN2, OR8U8
